Source: Rummagene, which extracts columns of genes from supplementary tables. Genes are given as human symbols even where the study used another organism, and not in the table's order.

Genes (5): CYP1A2, CYP2C19, CYP2C9, CYP2D6, CYP3A4
Column: cells-14-01363.nxml-Table_1-Isoform

Paper: PMC12428713
